Gene lists read by software from the paper's tables and supplementary files (Rummagene). Names were converted to human gene symbols, whatever the organism studied; row order is not kept.

Genes (2300): MPHOSPH6 TFDP1 BABAM1 POLR1H SIK1 PPP4C XRCC6 RRM1 H2AC20 JAK3 STIM1 AVPI1 CKS1B POLE3 SPC25 CETN1 BMP7 PROP1 BANP AHI1 POLR1A KIF22 NIFK MPO PARG MND1 HAUS2 NEK6 NDE1 FRMPD1 POLR3B JUNB FAM110B IKZF1 GBX1 CREBBP ATRIP DCLK2 TENT4B BTG4 ZBTB16 CUX1 RIOK3 APLF TAF9B CDCA8 MPHOSPH8 HOXD13 RFC3 TOR1A H2BC11 CCNK DTL POLR2G SUGT1 ANAPC11 CEP250 NAA10 SYCP1 GADD45G RPA3 GPX1 MCM3AP POC5 RUNX3 TRIP11 RXRA PATZ1 NCAPH2 PSMA4 CPAP RAD50 SGSM3 UBE2I P3H4 LLGL1 CREBZF CDKN2D MSN CHD3 EYA4 MAPRE1 SIAH1 PSME1 WDR33 SP1 POLR3E KLHL3 TPPP H4C1 EGF SMC1B SP100 TTK DCTN2 TMSB15A TWF2 ROCK1 SGCA KIF19 HGF POLR2B TUBG2 CENPM FOXO4 UBXN6 ARHGAP26 LDB3 RAPH1 ORC6 SPC24 STAG2 CEP55 H2AC18 ASPM ACTC1 PPP1R15A COTL1 ACTR1B MYO15B UTRN H1-7 BCL3 TMOD4 DNM1 HMGA2 ALKBH3 TAF2 RASSF1 TMPRSS11A MAP4 CIAO2B ARID4B CKS2 PSMA3 CDC42BPB KIF24 CALD1 DLX2 SYNPO2L NEXN DNAH11 PSMB7 MAPK1 FAAP24 CDKN1A NEIL2 SIRT3 TTF2 SMC4 DYNLL1 PLEKHA7 CYLC1 FARP2 ESPL1 CUZD1 EZH1 PKNOX2 CDC14B PPP4R2 SLC50A1 BARX1 SVEP1 MARK4 PRKCB CALM1 ZW10 GDPD2 MAP7 DBF4 FBLIM1 TRIM54 CDY2A PSMD4 H1-6 ELP4 HESX1 SSH2 POLD1 MPHOSPH9 PRDM5 KIF13A EVI5 DUSP1 TSC2 PTPRK SNTG1 KIF9 TRIM24 POLR1E PAICS RAPSN STK11 ZBTB17 NEK3 IGFBP4 ERH TAF13 SGCD DPYSL2 TUBB8 EXOC7 ODF2 FBXO4 ALDH9A1 NPM1 CCNB3 CLIP1 CAPZB RANBP10 FAAP100 TMEM67 UBE2B ARAP3 RPRM NUP98 LSM11 TTLL11 ANAPC4 PSMB6 HDAC6 MCPH1 CLASP1 C19orf33 VILL HORMAD2 PPP2R5C SUPV3L1 TUBE1 OGG1 FRMPD2 TUSC2 MAPRE2 SPEN CEP170B HNRNPDL FOXE1 GTF2F2 AKAP5 ELMO1 PGAP2 EPB41L1 SCYL1 GTF2A1L CUL4A PSMC1 DVL1 RAD23B TEP1 POLR3D CASP3 KIFAP3 RNF167 KIFC1 ANAPC2 CENPW TUBA1C MAP2K1 KIF25 CDC42SE2 DNAAF1 TTLL4 EPB41 CDK13 RBL1 PKD2 UVRAG RAD54B MAP6 NUP37 ACTR10 KIF3B GADD45A FBXO5 NCAPG2 NOS3 CORO1B TOPORS RAD51 BBS5 GFAP RAE1 OIP5 SEPTIN5 ERCC3 KAT7 KIF5C SPDYC ELMOD3 GTSE1 FSBP NUP62 GTF2E2 USF1 GTF2I GADD45B SPECC1L TUBA3C ID3 DAXX ARPC4 LIG1 AKAP11 PSMB5 E2F3 EPC1 SETD7 CDX2 CREB1 HMGB2 TBCE CDK11B RING1 CHMP1B POGZ CNN1 BRINP2 PARP4 SORBS3 SPDL1 CSRP3 ACD BOD1 SMC1A BRSK1 CD2AP PTTG1 NPHP1 NUMA1 CLTC ARHGAP39 H1-10 CCNE2 KITLG ANK3 BRIP1 STMN1 SIRT7 NAP1L1 MAST2 PTMS NR0B1 TAF12 WNT1 TRIM9 GADD45GIP1 TP63 CYLC2 JAKMIP1 FANCD2 SS18L1 SPIN2B PGM5 MAZ SHPRH KIZ GAS1 KNCN KRT5 ABI2 JAG2 CENPV PIN1 TP53INP1 PBXIP1 UBR4 APBB1IP AJUBA CDKN2C KRT16 PPP5C AURKB ANAPC16 XRCC4 KRT20 NUDC MCM6 SGCZ ELP2 HERC2 SESN3 MACROH2A2 TBL1Y TLK1 CAV2 UCHL5 H1-8 EP300 SPRY2 NCAPH HAP1 MAPK6 DHX9 TAF9 KAT8 MKS1 TNS4 EML1 TAF8 LASP1 ACTR8 SUZ12 RECQL4 CHD1 PDLIM1 PAPOLG FSD1 MAD2L1 CRYAB ADRA1D LATS2 PPP1CB LMOD1 HES5 APEX1 MED17 PSMB10 TBP GAK GAS7 SYCP3 SPAG4 RNF40 TET1 BTRC CTCF PLAGL1 STAT5B VCX YBX1 CHD6 MAST1 LRRC10 IGHMBP2 PARD6A TAF6 RBMS1 DCTN5 MMS19 MAPT NTMT1 BRINP3 ANLN MAD2L1BP MITF PTPN11 POLI BFSP2 BABAM2 LCP1 WASF1 FAN1 CSPP1 UBR1 SIX1 HAUS6 SRPK1 MIS18BP1 PAX4 ERCC2 TRIM36 MDC1 HNRNPD TUBA4B DMTF1 USP8 KCNQ1 SLX4 URGCP PARD3 AEN PALLD FBXO45 ALDOC ELP1 NSL1 CHTF18 CDC42EP4 TAF7L JUP DOCK2 SH3KBP1 SPATC1 ORC3 SMCHD1 PPP2R1A TUBA4A TOP3A APBB1 FANCL TUBB6 SMUG1 USP22 UXT SNCG JRKL ACTL6B RUVBL2 PRP4K ARID4A TNNT2 ZNF830 CPSF6 ANK1 BSN YBX3 DST NGF ING4 FNBP1L CEP76 NCALD ACTR3B CDC42SE1 APC2 POLG2 SFPQ NBN RND1 CDC5L ACTL6A UTP3 SLX1A H1-1 POLR2E KDM8 FOXD3 HORMAD1 HJURP IGF2BP2 H2AC1 NCAPD2 DNAH6 DYNC1LI1 PSMA2 NFIX GAS2L1 PSMD1 FRMD4A SORBS1 ATXN3 TRNP1 KLC4 MID2 NSD1 TMSB4Y CCNH RFC5 PML MAPK13 CDC6 POLG SEPTIN12 POLR2K ZSCAN4 LZTS2 POLD4 TXNL4B STK39 ACTR1A EPB41L2 E2F8 H2BC12L CIAO1 TACC3 KMT2E MED4 BRCA2 CDC16 PCNP USP14 ACTRT1 CBX5 CDK5RAP2 POLR2F TIGD4 AKAP1 ING1 BLOC1S2 TCF7L2 PLEC KIF4A HMGB1 CCNY TPM3 MAEA CD2BP2 JMY NOTCH2 KLHL9 GYS2 GAS2L3 TERF2IP ARHGAP21 NUBP2 KIF20B ESCO1 CENPE PARD3B RAN POLM CEP170 CCNG1 ZNF44 UBXN1 AKAP12 CDKN1B TAF1L RANBP9 CENPC CABLES1 STAG1 PKN1 SMARCA5 TET2 NPPC PTPRC H3-5 MYO3B MBD1 CTNNA2 MUTYH PLK1 ALDOA HIP1R MAP1LC3C SP3 EMD CDK11A PPP3CA CASP8 BORA LIN54 CENPF TNP1 H1-3 MAD2L2 POU4F2 CLASP2 BRK1 KIF23 ZYX VPS4B H2AC7 HINFP FRMD1 IFT20 DNAL4 ACVR1 KLC3 CHD8 ZC3HC1 SUPT6H SPAG6 PBX2 HDAC1 TBCB SACK1D RAG1 G0S2 PRIM2 TUBA1A CCND3 GSPT2 KLHL2 RCBTB1 PSMC2 CABYR HMGN3 GLI2 PES1 PPM1G KIF1A KNL1 HOOK2 KIF6 TRIM63 KPNA2 PLEKHH1 MSH3 NIPBL MBD4 CUL9 DISC1 MED14 TRIM55 RB1 FGD4 SRSF5 PDS5B CETN2 PA2G4 NCOA6 DYNLT2 RANGAP1 RTRAF SKA1 ZFR FGD3 SEPTIN14 RBX1 HSBP1 PSMD7 SSBP1 ID4 EME1 EGFL6 GSPT1 PPARGC1A GNL1 PSTPIP2 DNAJC7 TDP1 RTEL1 TUBB2B RBBP4 MECOM SPTAN1 ARL2BP AIRE TRADD TSHZ3 PPP1R9B E2F4 GTF2E1 SYMPK RHOA DGKQ TXLNG CDC27 MED24 PDCD4 CENPT PRKDC FAAH RBPJ ARPC5 TMSB15B POLR1G MCM3 TRAF4 ELMOD2 ZMAT3 CRY2 ITGB3BP TUBG1 RUVBL1 DNASE1L1 H2AC21 AKAP9 REST H1-5 NEK11 HDAC8 ILKAP FOXN3 POLE CCPG1 PHGDH KRT15 STOML2 NOL8 CDC123 GABARAPL2 REV1 PRIM1 H2AZ2 DDB1 HECTD3 IKBKE NUDT1 TUBA1B TLK2 HDAC7 KLHDC3 CDK6 SIPA1L1 ACTL8 KMT5A EED BCAT1 SFRP1 PAAF1 TUBB2A PCLO KIF18B NAE1 LZTS1 HLF DYNC1LI2 H4C7 PTPN3 ERC2 NEIL3 BPTF GINS2 GINS3 CSNK1D BLM KIF17 HAUS8 TEKTL1 BMP4 EPB41L3 CDC25C H2AX TERT NDRG1 S100A8 ESX1 CHFR ENAH KCTD11 DNAH5 GAN DYNC2LI1 SPDYA BCCIP CREB3 RMDN3 TCHH EGR1 CDY1 NFIB TUBGCP2 WT1 SEPTIN11 NEFL ESCO2 ATM TEKT3 SAFB TGFB1 ACTL9 LRRC26 SIAH2 MED21 NR1H4 SYNM WEE1 PPP1R13B SLC30A9 FAM110C PHF8 H2BW2 SMAD3 STOM DNMT3L CIT MYLK2 CDC45 TPPP3 PARVB BBS9 MOV10L1 DUT NKX2-8 CCNG2 CTC1 CDC14A PPP1R9A LYST TMEM8B NOLC1 CUL7 FANCA PDE4DIP AURKA MYC NGFR FLOT1 E2F7 DNMBP AKAP8L KRT7 MYH9 H2BW1 AHR RAD54L POLR1C NABP1 ACTG2 CCNB1IP1 DNAH1 FOXA2 SASS6 CCNDBP1 PSMD2 PURB CFL1 BUB1B SMG1 ALKBH8 ERCC5 ANXA1 TTLL3 NOL6 KATNB1 PCBP1 SUN2 INHBA HOXD12 GTPBP10 ERCC4 GMNC EPB42 PTPN21 KAT2B L3MBTL1 KIF18A PTTG2 SLMAP CBX7 PLAAT3 ADNP GABARAPL1 TFDP2 AGRN POLR2J3 SPTBN1 MORF4L1 SESN1 ARHGEF2 MED13 POLR1B KMT5B PPP2R2B ASTE1 SNTB2 REV3L FRMD6 PARP2 ASF1A DIAPH1 EML4 CTNNB1 HRAS PYHIN1 CTCFL ORC4 GTF2H1 SETDB2 DNAJC2 EPPK1 TTLL1 MTBP UBE2S NAV1 LIN28B SETDB1 PSMC4 PTPN4 PRDM7 CDC23 KIF15 POLA2 CDT1 PRPF31 CLIC5 BUB1 SHROOM2 ANKRD54 E4F1 SIRT6 ELP3 AKAP4 H2BC1 TTC21B KLHL1 TEKT1 H2AB2 PSMB8 SPIN2A HMGA1 POC1B DYNLT3 CCNE1 IDE ATMIN NONO SRBD1 CDK3 HSPD1 SHROOM1 SESN2 XPC PXN PRSS50 CENPB SETMAR CHRNA4 RNF168 EDF1 DHH KRT6A FZR1 APC PSMC5 YBX2 PRDM9 PSME4 RAD51C DNM2 MYCBP2 HOXD10 SEPTIN10 HIP1 CTDP1 RABGAP1 RFWD3 TASP1 DNAH9 RBL2 PPP2CA TLN1 H2BC18 MLF1 KNTC1 SEC13 RAD17 SLC25A5 TENT2 APTX RNF20 BAZ1A REC8 RASSF3 PPP6C UIMC1 SPIRE2 HAUS1 SHROOM3 MPHOSPH10 MADD EML6 ASH1L ACTRT3 PRM1 CGREF1 TPM1 SGCG CRX CCDC6 MAP2 TIPIN LONP1 HAUS4 TBCD SYNJ2 CCDC88A MED26 CDYL CUL1 TPR IFT80 CRCP KATNAL2 MYO7B PSMA5 IRF6 KIF26A GLI3 KIFC2 DCX RAD9B ATRX PMF1 SYCE2 CHD7 SMC3 TNFAIP1 MICALL1 GAS2L2 MCM4 MKI67 MPZL2 LRRC49 KIFC3 TPM4 GINS1 MEFV SMC5 DLX1 H2BC12 AURKC CEP63 WDR1 KLHL41 IVNS1ABP SEPTIN8 BFSP1 UBA3 FUBP1 TIGD6 HDAC3 UHMK1 MYO6 SCIN MAP3K8 TSG101 ZSWIM7 B9D2 MAP1LC3A CBX2 REPIN1 ARL2 NEUROG3 PPP4R3A ILK MLH3 RAD51D ELMO2 ERN2 SGCB ABL2 TAF4B USP3 HTT PSMD3 DNAH2 HHEX PTPN13 CALCOCO1 DNMT3A DRP2 PARD6B MCM8 GPR132 SUB1 GAS2 PPIH RRM2 CRMP1 H2AJ HELB MSH6 CKAP2 ARL8A ZKSCAN3 STAU2 SULT1C2 ADD1 SPAG5 HSPB1 HBP1 UHRF1 POLA1 SMARCA2 NT5M CDCA2 MAP1LC3B ARL3 PPARG ASH2L CEP350 MICALL2 RBBP8 H2BC17 TACC1 SMPD3 SUPT5H MED20 TUT4 WRNIP1 UBXN11 NUP107 H1-0 GEN1 RASSF2 RAB11B NINL CEP120 KATNAL1 PSMF1 CEP41 EIF4E RGS12 PPP4R3B LIN28A BRCC3 MAP6D1 GNE NPAT CCT5 DDX20 WASF2 CCNA2 KIF27 SPAG17 WTAP TOP2A NCAPG SMG6 SPAG16 VCP FBXW11 SFI1 ANAPC7 CEP164 IGBP1 AURKAIP1 RALB SART1 NFIA TRIM67 RAD1 LMOD2 RRM2B CDKN2B VASH1 SDCCAG8 HOOK3 SPTBN5 MCF2 MED30 DOCK7 CHD1L TTC8 CEP70 RAD51B ERBIN THAP5 TIGD7 DMC1 H2AC4 SGO2 CLNS1A USP9X ZBTB18 KIF1B CDC7 MAP1LC3B2 HMGB3 PBRM1 KAT6A MPG NEK4 CYLD MYO18A CDKN1C TYMS FBXW7 MACF1 INIP TIMELESS GINS4 RAG2 CDK2 RAD52 DDX11 CEP43 RASSF5 PIN4 SIRT5 TPM2 CDKN3 OFD1 UBE2D3 CNTLN MBD2 FANCG WDR44 SIRT2 CAMTA2 GTF2A1 CALR ALMS1 ECPAS RHOU KIF14 BRCA1 INVS XRCC2 TIGD3 RAD9A TAF5 TLN2 MAP1B TREX1 ABI1 FARP1 MBD3 SATB1 ZWILCH SSBP3 JAK2 EML3 RAI14 CNTROB SATB2 MAU2 SPO11 THRAP3 TUBD1 TOP1 TPX2 CKAP5 WEE2 PARP1 TTC5 CDYL2 MAP3K1 CASP8AP2 PCGF2 KRIT1 SREBF2 NKX2-5 CLP1 RFC4 PFDN1 POLK CCNO SGO1 PSME3 FOXM1 LIN9 PNP PSMG2 MAP9 PMS2 ANAPC1 NOSTRIN PRM3 CHEK2 RHOF BARX2 MNAT1 DCLRE1B MVB12A SKP2 MAP7D1 ACTL7A EME2 CDC73 DAG1 DYNC1H1 CDK9 SMARCE1 LMLN HAUS3 TARDBP LLGL2 KATNA1 TAF3 KIF5A KRT19 CGGBP1 TEX35 RAD18 MCM5 SUMO1 SMARCAL1 LRRCC1 H3-3A TINF2 DNAJB2 MZT2A POC1A POLN TNP2 HEPACAM H2BC3 EPC2 CDCA3 H2BC13 PAX2 NEK2 MARK1 DYNC2H1 VIM PPP2R5A APBB2 TPGS1 PRDM4 INA SUV39H2 FRMD7 SMARCC1 XIAP TRIB2 NDC80 EPB41L5 SSRP1 SSBP2 GLI1 MYO7A ATAD5 SIRT1 PTK2 KIF2A PRC1 KRT6B RGS2 PSMC3 ACTBL2 SPTBN4 TRIP10 KMT2A DNAH3 TP53BP2 CDC25B CCNT1 NASP KRT2 CEP290 NSMCE2 MAD1L1 DHCR24 CEP20 VCL RNF8 SBDS CSNK1A1 RMDN2 UBQLN1 ANAPC5 KDM1A DBNL SMC2 STRADB CLTCL1 PTK2B CENPP RPS27L CBX3 POLR2J2 POLQ FABP1 RRS1 SMAD2 MYLIP CEP97 POLR3K CDC42EP5 EXO1 TOPBP1 POLR2A SKIL CCT8 MCM10 MIS18A RPS6KB1 NME9 CXCL8 RMDN1 MED27 CDC26 FEN1 RGCC CALCOCO2 RAB11A INO80 G3BP1 TAOK2 KMT5C TYK2 KAT2A ADD3 HMGB4 TUBB3 TRIM27 FAM110A NOAZFP POLR2H MAPK7 MKKS RHOB NF2 CLSPN ZMIZ2 UBR5 HAUS5 MED7 DCTN3 TEKT4 CEP57 ELMOD1 HUS1 PIM1 MEN1 BICD1 BCR THAP7 TUT7 CENPN INPPL1 AIF1 PSMC6 DEAF1 CSNK2A2 H2AC25 PRPF19 SMAD4 SMC6 FSCN3 NUP43 FANCM CDC20 KIF2B UBE2N CGRRF1 CHD2 RBBP7 ATIC SPTA1 PSMB4 DCLRE1A DNAH10 PSMD12 PPP2R3B PTPN14 CBX1 NFATC3 CLIC4 FBH1 MSH2 PDCD6IP CCN2 TNKS POLR3F PRDM6 POT1 IFI16 ACTRT2 TYMP PARP3 ABRAXAS1 PCNA TUBA3E TUBGCP4 RASSF4 POLR2C ING2 DNASE2B DCTN1 CUL4B DCTN4 HINT1 CAMSAP2 ARPC5L MAP1A PPP2CB PLK2 PNKP MYO10 RPA4 FTCD TRIP12 H2AC14 ZEB1 NCOR1 PRRX2 NR5A1 POLR3G STMN3 MAPK3 FRMD5 INCENP LRRFIP1 DNAH12 CBX8 NABP2 KIF12 HP1BP3 GTF2H2C TTLL7 H2BC15 PSMD5 SMARCB1 CHD9 NME1 MRPL41 NEDD9 NOS1 POLR2D SPTBN2 MLH1 SEPTIN4 UHRF2 INTS13 BIN3 RB1CC1 WBP11 CHAF1B TIGD1 PDS5A MCMDC2 BCL6 TIGD5 DNASE1L3 BAP1 NSMCE1 SYCE1 ZNF148 PSMA8 EPB41L4A DNAI2 BCL2 FHOD3 TUBB4B TUBGCP3 ACTL7B GTF2F1 PRKCZ ZBTB32 TMSB4X TICRR MED16 PSMB9 RIF1 HMGN5 H3-4 SLK CABLES2 THAP1 FEV H2BC26 ACTR6 THAP6 RPAP1 IL12A FANCF PCM1 CENPH TAF1 UPF1 LCA5 CINP LMOD3 POLR3C PAPOLB RPAIN APP IFNG POLL BAHD1 SEH1L TRANK1 PIAS1 DYNLT1 KRT9 NPHP4 TBL1XR1 HDAC2 KLHL21 FBXO6 PPL AKAP8 CUL3 SSBP4 FANCB DMAP1 CDC25A ACTN2 NDEL1 ADCYAP1 TIPRL PSRC1 CENPQ WRN ANKRA2 CHAF1A MUS81 MKRN1 NME6 H2AC12 ORC2 TEKT2 TK2 CCNA1 RAB11FIP3 INPP5E TENT4A PHB1 CCAR1 EML2 TTN STN1 KIF21B ARPC1B RMI2 RAD21 SKA3 KIN TERF2 MED1 H1-4 PBK RFC2 CABP1 H2BC21 KRT18 KLHL5 RECQL5 MAP2K6 SUV39H1 CFL2 POLB CCNB2 ARHGAP24 DNAH8 RMI1 KLF6 TRIP6 PSMB1 NEDD1 CNP PIM3 NCAPD3 GTF2H5 HMG20B MAPRE3 PARD6G CEP72 POLR1F FLNC AATF PELO EMSY ERCC1 GABARAP HPGD SLC10A2 HDAC5 SPIN1 SMTN BMP2 MAP3K11 FHIT ANK2 CRY1 CAMSAP3 TXNL4A ETS1 FRMD4B PSKH1 DNA2 POMP EYA2 TBCA KRT17 TNKS2 FRMPD3 RACGAP1 IKBKG GATA6 SEPTIN3 TACC2 CHD5 KLC2 ABL1 SS18 CEP68 ARL8B TAF7 ARHGDIB TSPYL2 FRMPD4 AHCTF1 CASS4 DTX3L PSMD14 PSMA6 KIF2C UBE2A ACTR3C FGF2 ALOX15B NUSAP1 ACVR1B GTF2H2 SYNE1 EVL HAT1 RNF19A CDK7 TBPL2 TP73 NHEJ1 ABCA2 PSMD13 TAF4 CCDC85B TREX2 NEFM TMX1 CCNT2 PPP1R18 CLIP2 LZTS3 FBXO31 RBM14 LSM10 E2F6 KIF20A KIF11 IFNW1 MTUS1 VIL1 DMD CCNF TBL1X SOX2 PSMD11 CIB1 PLEKHH3 TGFB2 MAEL BLCAP MEOX1 BICDL1 CENPK STRBP TFAM FNBP1 CCT4 EYA1 PSTPIP1 SKI GTF2B MSL3 NT5E ARPC2 TK1 DBF4B IL12B CSNK1E RBM39 POLRMT CETN3 PSEN2 ARHGDIA CCIN RCC2 TIGD2 FERMT1 CAMSAP1 POLE2 CCND1 SIN3A ZZEF1 GART NEK1 GLMN CDC42EP2 FANCI USF2 ACTA1 SEPTIN7 PSMD6 NEIL1 CENPA BICD2 MPRIP ERMN SORBS2 SET USP16 DDIT3 PPP1CA CAMK2B OVOL2 VCPIP1 KLC1 KLK10 FNTA SPAST KRT31 ALDOB MTUS2 COMMD5 SIPA1 MRE11 SMARCC2 TCHP FGD6 HIRA SSH3 NUP133 MYO15A KIF1C PLS1 SPIB SYCP2 KLHL13 MID1 CCND2 ATR ANAPC10 PSMA7 CDCA5 CUL5 MAP1S MTERF1 BIRC5 S100A9 PARVG DLGAP5 SETX DCAF12 MAPK4 MAPK12 SEPTIN9 H2AZ1 KRTAP21-1 FYRD1 TOP2B BARD1 VPS41 CENPO TGFB1I1 HOOK1 DYNC1I2 UACA PFAS FOS KIF16B MORF4L2 SOX10 FUZ SAC3D1 TRIP13 GPAA1 DYNLRB2 TOP3B INTS3 SUPT16H PSMB3 INHA NUP160 TWNK SSNA1 ENKD1 DCLRE1C MIS12 ZNF638 TADA2A UBE3A TTLL8 CAPZA1 ERCC8 SNTB1 USP28 SMARCA1 RAD21L1 BAZ1B CHMP1A LEF1 KY PPP1CC GTF2A2 BUB3 MCM7 PRMT6 CBX4 PKMYT1 PCF11 RPA2 EGFR ACTG1 TUBGCP6 GTF2H3 TOP1MT TSN SYNE2 SCMH1 MAP2K5 SOD1 TDG YEATS4 TUBGCP5 DNASE2 DNAH17 PSMD8 EIF4EBP1 XPA MICAL1 TMOD2 DSCC1 RGS14 DYNC1I1 H2BC14 DNASE1L2 RNF2 GTF2H4 TBPL1 CNOT12 STRADA MZT2B POLR2J MCTS1 SNTA1 ZNRD2 DNAH14 POLR2I PSMB11 FHOD1 XRCC3 NSFL1C USP44 RBM19 TMPO SPIRE1 CCNB1 CEP152 MACROH2A1 PRPF40A SENP5 DYNLL2 PURA DNTT HNRNPA1 CREBL2 PTGES3 SGCE IGF1 EYA3 KPTN XRCC5 GMNN MNT TPGS2 POLH BOP1 CEBPG ZNF415 PCNT PTPN20 TEN1 SEPTIN6 CNN2 RNASEH2A PSEN1 POLD2 NIN WASF3 CHD4 XPO1 TMSB10 HAUS7 NKAP FERMT2 RDM1 FGD2 JAK1 DSN1 ZBED1 NUP85 FLII APPBP2 ADD2 FGD1 ZWINT CUL2 CDK4 ILF3 TEKT5 TCP1 POLD3 KCTD13 RIPOR2 RAD51AP1 ACHE TAF10 RFC1 SSH1 PAFAH1B1 APEX2 H3C7 DNM3 SKA2 ELMO3 FGD5 CYS1 CHEK1 MCM9 ORC5 PLEKHG6 STAG3 TNIK DNMT1 ADCY10 USP2 BASP1 PRR5 PDPN PSME2 ANAPC13 EEPD1 LYN SEPTIN1 KIF26B ERCC6L TDP2 NICN1 HASPIN MICA CDK5 DTYMK POLR3H H3C15 JUN DNAI1 FANCC UBE2C ALKBH1 GPHN ANXA11 TTLL6 MID1IP1 MFN2 KDM5A CCT3 FYN RBBP6 NEFH EIF4G2 FKBP4 IFT54 ING5 SPRTN E2F2 BEX2 KRT14 SYBU ZMYND11 IFT88 CENPU FANCE CTTN KHDRBS1 PARVA TUBB1 VPS4A PTGS2 WDR6 CDKN2A AKT1 POU3F4 FRMD3 WIPF2 RSPH4A LIG3 DDB2 PDE4D PINX1 GPS2 CEP78 DCTN6 KLHL4 DES ERCC6 RBM38 SNTG2 MICAL3 CDK1 DSP UBE3C TUBA8 RIN1 JARID2 CENPI HELLS PRMT5 CROCC TUBB JDP2 TELO2 H2AB1 HNRNPAB CNTRL TNS1 ERN1 KAT5 RPGRIP1L CEP135 EPB41L4B SOX6 BBS4 HMBS STEAP3 PRNP TERF1 MZT1 RECQL MED12 SF3B1 ACTB NEK9 NTHL1 TRRAP RSPH9 PSMC3IP MC1R RALA HES2 KIF13B SPTB ADRM1 TBCEL TP53 POLR1D SDCBP DNASE1 ARPC3 APPL1 ZNF655 POLR2L BCL2L11 IFT57 RINT1 H2BC9 DRC4 FRMD8 CDK2AP1 RDX MYO3A E2F1 NEUROD1 SIRT4 LIG4 TTL NFIC UNG DYNLRB1 FASTKD4 H2AC6 PSMB2 PSMD10 TTF1 SMARCA4 H1-2 DNAH7 PSMA1 PLEK2 CDC34 PPM1D XAB2 THBS1 AFAP1L2 KRT1 RPA1 PRPF6 CENPL MYL2 EML5 ASCL1 HNF1A H2BC5 SUMO3 GPS1 CEP162 TUBAL3 TXNIP COPS5 BANF1 KIF3C LRPPRC TTLL9 APPL2 MCM2 AFAP1 KIF4B H2AC15 ORC1 TTLL5 PTP4A1 KIF21A CEP192 PLEKHH2 ENC1 RPS3 MAP7D3 TP53BP1 PLK4 PRIMPOL MICAL2 PRM2 TAF11 TBCC RCC1 EID1 STRA8 CHTF8 KIF3A BTG2 EDA LATS1 KIF5B RAD23A NUF2 USP17L2 USP10 MED23 MAP3K20 POLR3A CBX6 NCOA3 CC2D2A PKD1
Column: pgen.1002057.s006.xls-Sheet1-Table_S4_Gene_ontology_based_CIN_candidate_genes_and_their_mutational_spectrum_in_cancer
Caption: human genes were linked to 153 of the CIN-associated GO terms through 4688 associations (**Table S4**)  Gene ontology based CIN candidate genes and there mutational spectrum in cancer.(XLS)  Click here for additional data file

Genes (474): PKM ISCA2 SRP54 RAD54B ATAD5 PUM1 SLC16A6 RPA2 MED12 SPC24 ERCC3 CENPC LIG1 PRC1 WDR36 PSMD11 TIPIN SEPTIN7 TOP1 ERCC4 MAD1L1 UGP2 CSE1L RAD52 MRPL46 GTF3C5 PFDN1 DSN1 PSMD2 TAF2 AGPAT4 TBCC NDUFAB1 WDHD1 MCM10 GNB1L PPA2 MARS2 RAN UBE2I KIF13B DNAJC10 CNOT6 IMP4 BOP1 SART1 SMARCC2 CLP1 MRPL2 PSMB4 PPAN-P2RY11 TAF7L CALM2 IWS1 IPO5 POLR1H TTK EPRS1 PFDN2 PPIP5K1 RFC2 IP6K3 SEC14L5 RTN4 SRPRA CDC50B RAD1 FARS2 FARSB PGK1 LSM2 CFDP1 DCP2 GINS1 H2AZ1 DDX51 ORC4 ABCE1 SRCAP RPL34 AMN1 SLC15A4 PIP5K1C OGDH RAD17 NUP155 MLLT3 TBCD DMAP1 NOLC1 MECR PPP1R7 FARSA MED6 PSMA3 CDC45 NUP107 CDC42 LSM1 PRIM1 CPSF2 YWHAE SEC24A RANBP1 ESCO1 SUPT16H MCM4 ANAPC4 CDK2 GINS3 NF1 SMC4 PIGZ WAPL PFAS SUPT4H1 BTF3L4 DNA2 EIF3B TRAPPC4 GTF2H1 STXBP5L HSPA8 ABCB7 SUMO1 GTF2E1 RPA1 PTGES3 H3C15 BUB1 VCP EIF5A2 GINS2 MPPE1 TBCE TUBGCP3 DNAJA3 FPGS PSMA5 PPTC7 ALDH2 DOT1L SRF HNRNPC CIAO2B YIPF5 UBE2A NAT10 BTAF1 TRMT5 UGGT1 MUC21 CNOT2 TIMELESS ORC3 HLCS PSMA7 MYO5B RPL24 ARCN1 SMARCAD1 CDC73 PNPO FBXW7 POLD3 TUBA1A NSFL1C RANGAP1 DDX18 ALG6 CORO6 GCH1 TXNL4A PABPC1 GTF2E2 EXOSC2 ACTB RPL8 PBRM1 PRPF31 RCC1 KIF11 CCNB2 MAU2 ACACB SUGT1 PIGB CDT1 CIAPIN1 HLTF PWP1 PPP2R5C CKS2 DDX31 CDC14A PSMB5 UAP1 CAP2 POLD1 PIF1 ANAPC10 CNOT8 PPAT RAD51 GNPNAT1 RAD50 POLR2G SEC61A1 CCNK GSPT1 PIGU SMC5 ARV1 ARL2 RPL13 RNF10 NOC4L ORC6 TELO2 SRPRB ITSN2 TANGO6 FIP1L1 AURKC RBBP4 UBA52 ANAPC11 TRIM25 MEMO1 RPS9 SMC6 ORC1 NUF2 SUPT5H HDAC1 HMGB3 ERCC1 CDC37 PRKCE RAB1A MYG1 CHEK1 CDC7 ZMAT2 RRM1 CDK11A PSMD12 SMC1A SPATA13 PWP2 RPL36A SMC3 TFIP11 MSI1 MAD2L1 RPL30 RNF40 PPP2R1B SNRNP70 RPL14 CHAF1B PTTG1 ATAD2B WDR12 DBF4 ATPAF1 TAF1 PFN4 PSMB3 TBL3 PPID DSCC1 GART GLRX5 PRPF4 ATR RPL7 DDX11 POLR2A XPO1 WDR43 RPS20 MRPL27 PPP1CC FOXJ1 SSRP1 CBR4 TRAPPC1 NPEPPS TUBA4A POLR3K RPS25 KIFC1 H4C15 PMPCB MCM6 CDC6 NAA20 BLM NAA16 CFL1 HSF2 SF1 NUTF2 PSMD8 HSPH1 SNRPC ORC5 RAB22A PIGS ACO2 RAD51B RAD23B POLA1 RPRD1B MCM3AP RPS23 VTI1A GPN2 ACTR6 POLD2 EIF5A RAD54L CHAF1A MIS12 PDCD6 PSMB6 OMA1 TPI1 ISCA1 CDC20 AAR2 PRIM2 ARMC3 PCID2 H3-3A FLAD1 CDC23 POLR2D TTI1 PCNA PRPF6 POLR3E SNU13 RFC4 SF3B1 AP2B1 PSMA1 RAD18 ATXN7L1 NSMCE1 TOP3A NUP85 RANGRF TUBGCP2 POLR2C UBR2 PPP1R3C GAPDH WDR33 DDX47 RUVBL2 TAF9 MCM3 TNPO3 TAF5 IPO11 CHTF18 EIF2B3 STAG1 RAD21 SIRT1 NAPB VBP1 SSU72 XRN1 TAF10 TOMM40L XRCC5 RNASEH2A NDC80 SPC25 POLR2E POLA2 TUBG2 AK2 SLC2A1 EIF2B2 PCF11 MRE11 DIS3 FZR1 CSTF2 SNRPA1 KYAT1 CAMK1G ASF1A ETF1 TRAPPC10 PSMD14 RFC3 PFDN5 BET1 KDM6A MAPRE1 CNOT1 PLCD3 CCNB1 ERO1B UTP6 CHEK2 RABGGTA CENPH MCM5 ORC2 GFPT2 NOC3L BUB3 PDXK CHTF8 SCFD1 ARPC3 LYRM4 PYCR3 LAMA2 ARPC4 PRELID1 PFDN6 PRDX2 MCM2 PAICS FDPS RIF1 TOMM22 TENT4B PSMA6 EFTUD2 YEATS4 MNAT1 RRM2 MUC19 ADAT3 FEN1 MUS81 GFM2 FANCM CDCA8 CDK3 MUC16 ATIC GINS4 LSM6 RPF1 DNAJC2 NIPBL RSL1D1 EIF3A SKP1 SLMAP SHMT2 ARFGEF1 XAB2 LARS1 CMPK1 MCM7 PSMB2 OSGEP NSMCE4A WDR76 PPP1CA DLD IDI1 EDEM1 XPC
Column: pgen.1002057.s005.xls-Sheet1-Unnamed_2
Caption: orthologs, of the yeast CIN genes, providing a list of 485 human CIN candidates (**Table S3**)  Human orthologs of CIN genes and tumor associated mutations.(XLS)  Click here for additional data file

Paper: PMC3084213
